Paper: PMC12735110
Gene lists read by software from the paper's tables and supplementary files (Rummagene). Names were converted to human gene symbols, whatever the organism studied; row order is not kept.

Column: life-15-01823.nxml-Table_4-Gene
Genes (5): LCLAT1, HSPG2, CDC42, GRHL3, EPHB2
